Paper: PMC4127986
Gene lists read by software from the paper's tables and supplementary files (Rummagene). Names were converted to human gene symbols, whatever the organism studied; row order is not kept.

Column: v1.xml-Table_4-Gene_2
Genes (5): VDR ESR2 COL1A1 IL6 TNFSF11
